Source: Rummagene, which extracts columns of genes from supplementary tables. Genes are given as human symbols even where the study used another organism, and not in the table's order.

Genes (14): KRT7, KRT10, KRT5, KRT14, KRT19, KRT4, KRT1, KRT16, KRT17, KRT15, KRT18, KRT9, KRT20, KRT3
Column: 40359_2025_Article_3847.nxml-Table_1-Participant_number

Paper: PMC12822235
